Source: Rummagene, which extracts columns of genes from supplementary tables. Genes are given as human symbols even where the study used another organism, and not in the table's order.

Genes (5): SP7, CCDC170, ESR1, CTNNBL1, LRP5
Column: jbmr0025-1821.nxml--Unnamed_1
Caption: BMD in the three genome-wide association studies showed evidence of association (p < .01) (**Table 2**)  Replication of Significant SNPs Identified in the Previous Genome-wide Association StudiesGenebC6orf97ESR1CTNNBL1LRP5SP7Intergenic

Paper: PMC3153352
